Paper: PMC4889775
Source: Rummagene, which extracts columns of genes from supplementary tables. Genes are given as human symbols even where the study used another organism, and not in the table's order.

Column: main.nxml--Unnamed_0
Caption: of the remaining 21 CSF mediators were significantly higher in discordant than non-discordant samples (**Table 2**)  Relationship of mediator concentrations between groups and correlation with CSF HIV-1 RNACCL2CCL3CCL4CCL5CXCL10ICAMIFNyIL10IL1aIL1bIL1RAIL6IL8MMP2MMP7MPOTGFbTNFR1TNFR2TRAILVCAM
Genes (14): CCL2, CCL3, CCL4, CCL5, CXCL10, CXCL8, IL10, IL6, MMP2, MMP7, MPO, TNFRSF1A, TNFRSF1B, TNFSF10
